Paper: PMC11995491
Gene lists read by software from the paper's tables and supplementary files (Rummagene). Names were converted to human gene symbols, whatever the organism studied; row order is not kept.

Column: 41065_2025_428_MOESM1_ESM.docx-0-Gene
Genes (6): CHMP1B FTH1 GAPDH HSP90AB1 IL1A RBCK1
